Paper: PMC9263607
Gene lists read by software from the paper's tables and supplementary files (Rummagene). Names were converted to human gene symbols, whatever the organism studied; row order is not kept.

Column: fvets-09-818928.nxml--Unnamed_0
Caption: DEGs were located shown in Table 1. Primers were designed by Prime 5.0 software (**Table 2**)  The sequence of primer used in this studyATP8CTSCIRF7CPT1ABOLA-DQBPLK4PTGS2ITGB3β-actin
Genes (7): ITGB3, MT-ATP8, CTSC, PLK4, IRF7, CPT1A, PTGS2

Column: fvets-09-818928.nxml--Unnamed_3
Caption: DEGs were located shown in Table 1. Primers were designed by Prime 5.0 software (**Table 2**)  The sequence of primer used in this studyATP8CTSCIRF7CPT1ABOLA-DQBPLK4PTGS2ITGB3β-actin
Genes (6): EDN1, CDKN2D, PTGS2, SKAP1, CACNA1E, NDUFA12
